Paper: PMC3175376
Source: Rummagene, which extracts columns of genes from supplementary tables. Genes are given as human symbols even where the study used another organism, and not in the table's order.

Column: v1.xml-Table_1-Disease
Genes (14): ATN1, DMPK, JPH3, CACNA1A, ATXN1, PABPN1, TWNK, ATXN10, TBP, PPP2R2B, CNBP, HTT, FXN, ATXN7
